Paper: PMC9314400 (part 8 of 19)
Source: Rummagene, which extracts columns of genes from supplementary tables. Genes are given as human symbols even where the study used another organism, and not in the table's order.

Column: 41467_2022_31950_MOESM13_ESM.xlsx-SKL2001_vs_ICG-001_edgeR_dif-gene_id
Caption: increased, and the internal texture became invisible (Fig. 3e). In addition, a low dose (**10**)  Supplementary Dataset 10
Genes (2361): AACS, AAMDC, ABAT, ABCA1, ABCA2, ABCA3, ABCA5, ABCA6, ABCA7, ABCA8, ABCB1, ABCB7, ABCC3, ABCC9, ABCG1, ABHD10, ABHD17C, ABHD2, ABI3BP, ABTB3, ACAN, ACAP3, ACAT2, ACBD4, ACE, ACHE, ACKR3, ACOT12, ACOX2, ACP5, ACSF2, ACSF3, ACSS3, ACTA2, ACTC1, ACTG1, ACTG2, ACVRL1, ADA, ADAM11, ADAM12, ADAM19, ADAM22, ADAM23, ADAM33, ADAM9, ADAMTS10, ADAMTS15, ADAMTS19, ADAMTS2, ADAMTS3, ADAMTS7, ADAMTSL5, ADARB1, ADCY3, ADCY5, ADCY6, ADCY7, ADCY9, ADGRB1, ADGRB2, ADGRD1, ADGRE5, ADH1B, ADH1C, ADIRF, ADORA2A, ADORA2B, ADPRH, ADRA1D, ADRA2C, ADRB2, ADSS2, AEBP1, AFAP1L2, AFMID, AGAP2, AGFG2, AGTR1, AGTRAP, AHCYL2, AHDC1, AHRR, AK4, AKAP1, AKAP19, AKNA, AKR1C1, AKR1C2, AKR1C3, AKT1S1, ALAD, ALDH1A1, ALDH1B1, ALDH1L2, ALDH2, ALDH3A1, ALDH3A2, ALDH6A1, ALDH7A1, ALPK2, ALPL, ALS2CL, AMIGO2, AMOT, AMOTL2, AMPH, ANG, ANGEL1, ANGEL2, ANGPT1, ANGPTL1, ANGPTL4, ANKRD1, ANKRD33B, ANKRD34A, ANKRD35, ANKRD36C, ANKRD37, ANKRD44, ANKRD6, ANLN, ANO8, ANOS1, ANPEP, ANTXR2, ANXA10, ANXA6, ANXA7, AOPEP, AOX1, AP1AR, AP1B1, AP1S3, APBA1, APBA2, APBB1IP, APLP1, APOE, APOL2, APOL6, AQP3, AR, ARC, ARFGAP1, ARFGEF3, ARG2, ARHGAP22, ARHGAP24, ARHGAP45, ARHGDIB, ARHGEF2, ARHGEF25, ARHGEF26, ARHGEF37, ARHGEF5, ARID3A, ARL13B, ARL15, ARL2, ARL6, ARLN, ARMCX3, ARMCX4, ARMH4, ARPC1B, ARPC4, ARPIN, ARRB1, ARRB2, ARRDC3, ARSI, ARVCF, AS3MT, ASB2, ASF1A, ASIC1, ASL, ASMTL, ASNS, ASPHD1, ASPHD2, ASPNAT, ASTN2, ATCAY, ATF3, ATF4, ATG16L2, ATL3, ATP1A3, ATP1B1, ATP1B2, ATP2A3, ATP2B1, ATP6V0E2, ATP6V1A, ATRNL1, AVEN, AVL9, B3GALT1, B4GALNT1, B4GALNT4, B4GAT1, B9D2, BAHD1, BAIAP2, BAMBI, BBC3, BCAM, BCAS4, BCHE, BCKDHB, BCL2L1, BCL2L2-PABPN1, BCL6, BCL7B, BCORL1, BDKRB2, BEX1, BEX4, BEX5, BHLHA15, BHMT2, BICC1, BICRAL, BIK, BIRC3, BLVRA, BMP6, BNC1, BOC, BOK, BPNT1, BRD3OS, BRINP1, BRIX1, BRSK1, BST1, BST2, BTD, BTN3A2, C11orf24, C12orf75, C17orf107, C1QL1, C1QL4, C1QTNF1, C1QTNF2, C1QTNF5, C1RL, C1orf115, C1orf198, C1orf21, C1orf53, C1orf54, C2CD4B, C3, C3orf70, C3orf80, C5orf34, C6orf132, C6orf141, C6orf62, C7orf25, C8orf82, CA11, CA13, CA5B, CACHD1, CACNA1C, CACNA1G, CACNA1H, CACNG4, CACNG7, CACNG8, CADM3, CADM4, CADPS2, CALB2, CALCOCO1, CALHM5, CALM3, CALR, CAMK2N2, CAMK4, CAMKMT, CAND2, CAPN5, CARD10, CARD11, CARD6, CARHSP1, CASKIN1, CASP8, CASTOR2, CAVIN2, CBR1, CBR4, CBS, CBX5, CBX7, CCDC102A, CCDC102B, CCDC112, CCDC126, CCDC134, CCDC136, CCDC152, CCDC181, CCDC184, CCDC186, CCDC28B, CCDC3, CCDC34, CCDC68, CCDC69, CCDC8, CCDC85A, CCDC85B, CCDC85C, CCL2, CCL26, CCL28, CCL7, CCN1, CCN3, CCN5, CCNA1, CCNA2, CCNB1, CCND2, CCND3, CCNE1, CCNI, CCPG1, CD200, CD24, CD248, CD302, CD40, CD44, CD55, CD68, CD70, CD74, CD79B, CD83, CD9, CDA, CDC42EP2, CDCA7L, CDH11, CDH24, CDIP1, CDK5R2, CDKL2, CDKL5, CDKN2C, CDO1, CDON, CDR2L, CDRT4, CDS1, CEBPA, CELF5, CELF6, CELSR2, CELSR3, CEMIP, CEND1, CENPF, CENPN, CENPW, CEP112, CEP126, CEP131, CEP135, CERCAM, CERS1, CERS4, CERS6, CES2, CFAP68, CFAP97, CFB, CFD, CFH, CFHR1, CFI, CGNL1, CH25H, CHAF1B, CHCHD4, CHCHD5, CHCHD6, CHCHD7, CHD5, CHD7, CHI3L1, CHRAC1, CHRD, CHRDL1, CHRM2, CHRM4, CHRNA3, CHST1, CHST15, CHSY3, CIB2, CILP2, CKAP2, CKB, CKS1B, CLCA2, CLDN12, CLDN3, CLEC11A, CLGN, CLIC2, CLIC3, CLIC6, CLIP3, CLMP, CLP1, CLSTN3, CLU, CMKLR2, CMPK2, CMTM3, CMTM4, CMTM8, CMYA5, CNFN, CNN1, CNN2, CNNM3, CNPY4, CNTFR, CNTN1, CNTNAP1, COL11A1, COL12A1, COL13A1, COL14A1, COL18A1, COL1A1, COL1A2, COL21A1, COL27A1, COL3A1, COL4A4, COL4A5, COL5A1, COL5A2, COL5A3, COL8A1, COL8A2, COL9A2, COL9A3, COLEC12, COMMD9, COMP, COMTD1, COQ3, COQ8A, CORO2A, CORO2B, CORO7, COXFA4L2, COXFA4L3, CPA4, CPE, CPEB2, CPEB4, CPLX1, CPM, CPNE2, CPVL, CPXM1, CPZ, CRABP2, CRACD, CREBRF, CRELD1, CRIP2, CRISPLD1, CRISPLD2, CRLF1, CRMP1, CROT, CRTAC1, CRYL1, CSDC2, CSF3, CSPG4, CSRP1, CSRP2, CST6, CTHRC1, CTNNBIP1, CTPS2, CTSF, CTSK, CTSL, CTSS, CTXN1, CXADR, CXCL10, CXCL11, CXCL12, CXCL16, CXCL2, CXCL3, CXCL5, CXCL6, CXXC5, CYB5A, CYBA, CYP19A1, CYP1B1, CYP27A1, CYP2J2, CYP2U1, CYP7B1, CYRIA, CYS1, CYSTM1, CYTL1, DACT3, DAGLA, DAPK3, DAW1, DBNDD1, DCAF12L2, DCAF17, DCAF4, DCHS1, DCLK1, DCLK2, DCLRE1C, DCN, DCP2, DDIT3, DDIT4, DDIT4L, DDO, DDX43, DDX60, DDX60L, DENND11, DENND2B, DENND2C, DENND6B, DEPDC7, DEPTOR, DES, DGCR6, DGKD, DHRS1, DIAPH3, DIO2, DIO3, DIP2C, DIPK1A, DIPK1B, DIRAS1, DIRAS2, DIRAS3, DIXDC1, DKK3, DLX4, DNAJB9, DNAJC12, DNAJC22, DNAJC6, DNER, DNM1, DOCK6, DOCK9, DOK1, DOK4, DOK6, DOP1A, DPCD, DPF3, DPP4, DPP9, DPT, DPYD, DPYSL4, DRAXIN, DRP2, DSP, DTNB, DTX1, DTX4, DUSP6, DYNC1I1, DYRK1A, DZIP1, DZIP3, E2F7, EBF2, EBF4, ECHDC2, ECHDC3, ECM2, ECRG4, EDEM1, EDEM2, EDIL3, EDN1, EEF1A2, EEF1E1, EEIG2, EEPD1, EFEMP1, EFNA2, EFNA3, EFNA4, EFNB2, EFNB3, EFR3B, EFS, EGFL7, EGFLAM, EGR1, EGR3, EHD3, EHD4, EHF, EHHADH, EID3, EIF2S2, EIF4E3, EIF4EBP1, EIF4EBP3, ELAVL3, ELF3, ELFN1, ELFN2, ELK3, ELN, ELOVL2, ELOVL3, EMB, EMC9, EMG1, EMILIN2, EML5, EMP2, ENAH, ENO2, ENPEP, ENPP1, ENPP2, ENPP4, ENPP5, ENTPD3, ENTPD6, EPB41L1, EPB41L4A, EPB41L4B, EPB41L5, EPC2, EPG5, EPHA3, EPHB3, EPHB4, EPHB6, EPHX1, EPHX2, EPHX4, EPN2, EPOR, ERAP1, ERBB2, ERCC2, ERICH5, ERMAP, ERV3-1, ESM1, ESYT3, ETNK2, ETS1, ETV1, ETV4, EVI2A, EVI2B, EVI5L, EVL, EXD2, EXD3, EXOC6, EXOSC6, EXTL1, EYA2, EYA4, F10, F11R, F2RL1, F2RL2, F3, FABP4, FADS1, FADS2, FAM110A, FAM117A, FAM124A, FAM131C, FAM162A, FAM162B, FAM171A1, FAM171A2, FAM171B, FAM174C, FAM20A, FAM229A, FAM229B, FAM241B, FAM3C, FAM43A, FAM43B, FAM89A, FAM8A1, FANCG, FAR2, FARP2, FAS, FAXDC2, FBLIM1, FBLL1, FBLN1, FBLN2, FBLN5, FBN2, FBXL14, FBXL15, FBXL16, FBXL2, FBXO2, FBXO41, FBXO44, FBXO5, FER1L6, FGD5, FGF10, FGFR3, FGFRL1, FGL2, FHIP1A, FHL1, FHL3, FHOD1, FIBCD1, FICD, FILIP1L, FIZ1, FJX1, FKBP14, FKBP1B, FKBP4, FKBP5, FKBP7, FLNB, FLNC, FLRT3, FLT1, FMO4, FMOD, FN3K, FNBP1L, FNDC1, FNDC10, FNTB, FOLR3, FOSB, FOSL1, FOXC2, FOXK1, FOXL1, FOXL2, FOXO4, FRAS1, FRAT1, FRAT2, FRY, FRZB, FSBP, FSCN1, FSD1, FST, FSTL1, FSTL3, FUCA1, FUOM, FXYD1, FZD2, FZD4, FZD7, G0S2, GAL, GALK1, GALNT12, GALNT14, GALNT15, GALNT16, GALNT18, GALNT2, GALNT3, GALNT5, GAP43, GAREM2, GARS1, GASK1B, GATD1, GBE1, GBP1, GBP2, GCAT, GCHFR, GCOM1, GDF1, GDF11, GDF6, GDNF, GDPD5, GEM, GFRA1, GGH, GGT1, GGT5, GGT7, GHR, GJD3, GK, GK3, GLA, GLI1, GLI2, GLI3, GLIPR1, GLIPR2, GLIS1, GLRB, GLT8D2, GMPR, GNAL, GNAZ, GNG7, GNPTAB, GOLGA8A, GOLM1, GOLT1B, GOPC, GOT1, GP1BB, GPC1, GPC2, GPD1L, GPER1, GPM6B, GPR137C, GPR153, GPR155, GPR162, GPR176, GPR3, GPR37, GPR4, GPR75, GPR78, GPRASP1, GPRC5B, GPX3, GRAMD1A, GREB1L, GRID1, GRIK2, GRIN3B, GRK3, GRTP1, GSAP, GSDME, GSE1, GSTA4, GSTM2, GSTM3, GSTO1, GTF2IRD2B, GTPBP8, GUCY1B1, GXYLT2, GYG2, H2AC20, H2AJ, H2BC11, H4C14, HACD1, HACD2, HACD3, HACD4, HAPLN1, HAPLN3, HAPLN4, HBA1, HBA2, HBB, HBQ1, HCAR1, HCFC1R1, HCFC2, HCN2, HDAC1, HDAC11, HDGF, HDIP1, HECTD2, HEG1, HEPH, HERC5, HERC6, HERPUD1, HES1, HES4, HEYL, HFE, HHEX, HIBADH, HIBCH, HID1, HIP1R, HIVEP2, HIVEP3, HJURP, HK2, HLA-DRB1, HLCS, HLTF, HMCN1, HMGA1, HMGB2, HMGN2, HMGN3, HMOX2, HOOK2, HOXA10, HOXB13, HOXC13, HOXD10, HOXD11, HOXD13, HOXD9, HPSE, HS6ST1, HSD11B1, HSD3B7, HSP90AA1, HSPA12A, HSPA14, HSPA2, HSPA5, HSPA9, HSPB6, HSPB7, HSPB8, HVCN1, HYAL2, HYAL3, IARS1, ICAM5, ICOSLG, ID1, IDH2, IDO1, IER5, IER5L, IFI27, IFI27L1, IFI35, IFI44L, IFIT1, IFIT2, IFIT3, IFITM2, IFNAR2-IL10RB, IFNGR2, IFT122, IGDCC4, IGF2, IGFBP2, IGFBP5, IGFBP6, IGLON5, IGSF10, IGSF8, IL11, IL11RA, IL17D, IL17RD, IL1R1, IL1RN, IL20RB, IL4R, IL6, IL6ST, IL7R, INA, ING1, INHBE, INMT, INO80B, INPP5F, INSIG1, INSYN1, IQSEC1, IRAG1, IRAK1, IRAK1BP1, IRF1, IRF2BPL, IRF7, IRF9, IRS2, ISG15, ISLR, ISY1-RAB43, ISYNA1, ITGA11, ITGA2, ITGA7, ITGB3, ITGBL1, ITM2A, ITM2C, ITPKA, ITPKB, JADE2, JAG2, JAM2, JAM3, JAZF1, JCAD, JMJD4, JPH1, JPH3, JPH4, JPT1, JUP, KANSL1L, KAT2B, KATNAL1, KCMF1, KCNB1, KCND1, KCND2, KCNE4, KCNF1, KCNH3, KCNJ2, KCNJ4, KCNJ8, KCNK1, KCNK15, KCNK6, KCNMA1, KCNMB4, KCNN1, KCNS2, KCTD14, KCTD16, KDELR3, KIAA0930, KIAA1549, KIAA1755, KICS2, KIF16B, KIF17, KIF1A, KIF21A, KIF3C, KIF5C, KIF7, KIFAP3, KIFC2, KIRREL2, KLF11, KLF15, KLF2, KLF3, KLF4, KLF9, KLHDC7B, KLHDC8B, KLHL13, KLHL17, KLHL21, KLHL25, KLHL26, KLHL29, KLHL42, KNDC1, KRABD3, KRCC1, KREMEN1, KRT18, KRT19, KRTAP1-1, KRTAP1-3, KRTAP1-5, KRTAP4-12, KSR1, KYAT1, L1CAM, L3MBTL3, LACC1, LAGE3, LAMB1, LAMB2, LAMB3, LAMC2, LAMP3, LAPTM4B, LARGE1, LAYN, LBP, LBR, LCNL1, LDB2, LDHD, LDLRAP1, LDOC1, LEPR, LFNG, LGALS3, LGALSL, LGMN, LGR4, LIF, LIMK2, LIMS2, LIN7A, LMCD1, LMOD1, LMTK3, LNPK, LOC102724560, LOC112694756, LOC122539214, LOC128092246, LOC728392, LONRF2, LONRF3, LOXL3, LPAR3, LPCAT3, LPCAT4, LPIN3, LPXN, LRCH2, LRFN1, LRFN5, LRIG1, LRIG3, LRP11, LRP4, LRP5, LRRC1, LRRC15, LRRC17, LRRC2, LRRC20, LRRC3, LRRC32, LRRC45, LRRC4B, LRRC75A, LRRC8B, LRRC8E, LRRN1, LRRN4CL, LTA4H, LTBP1, LTBP2, LTBP4, LTK, LUM, LURAP1, LXN, LY75, LY75-CD302, LYN, LYPD3, LYRM1, LYSET, LYZ, MAB21L1, MACROD1, MAF, MAGED1, MAGED2, MAGED4, MAGED4B, MAGEE1, MAGEH1, MAGEL2, MALL, MAMDC2, MAMDC4, MAML3, MAMLD1, MAOA, MAOB, MAP1LC3A, MAP1LC3B2, MAP2, MAP2K3, MAP3K13, MAP3K7CL, MAP3K8, MAP3K9, MAP4K2, MAP6D1, MAP7, MAP9, MAPK14, MAPK8IP1, MAPK8IP2, MAPK8IP3, MAPRE2, MAPRE3, MARCHF9, MARCKSL1, MARK4, MARS1, MASP1, MAST1, MAST3, MATCAP1, MATN2, MB21D2, MBD3, MCAM, MCM2, MCM7, MCOLN2, MCOLN3, MDK, MDM2, ME2, MEGF6, MEGF9, MEIS3, MELTF, MEOX1, MEOX2, MEPCE, MERTK, MEST, MET, METTL27, MEX3A, MFAP4, MFGE8, MFSD6, MGARP, MGAT3, MGP, MGST2, MIA2, MICAL2, MICAL3, MICALL2, MID1, MID1IP1, MID2, MIDN, MILR1, MINAR1, MINDY1, MIS12, MITF, MKNK2, MLF1, MLLT11, MME, MMEL1, MMP1, MMP15, MMP16, MMP24, MMP3, MN1, MNT, MOCOS, MORC4, MOXD1, MPND, MPST, MREG, MRFAP1L2, MRPL30, MRPL49, MSH6, MSI1, MSI2, MSRB1, MSTN, MSX2, MT1E, MT1G, MT1M, MT2A, MTARC2, MTHFD1L, MTHFD2, MTSS2, MX1, MX2, MXD4, MXRA5, MXRA8, MYH10, MYL9, MYLIP, MYO18A, MYO1D, MYOC, MYORG, MYZAP, N4BP3, NABP2, NACAD, NAGA, NAP1L2, NAP1L3, NAP1L5, NAPB, NARS1, NAV3, NBEA, NCAM2, NDNF, NDRG3, NDRG4, NDST1, NDUFC2-KCTD14, NECAB3, NEDD8-MDP1, NEFH, NEGR1, NES, NET1, NEU3, NEURL1B, NFASC, NFAT5, NFATC2, NFE2L1, NFE2L3, NFIX, NFYB, NFYC, NGEF, NGF, NHERF2, NHSL2, NHSL3, NIBAN1, NIBAN2, NID2, NIF3L1, NINJ1, NINL, NIPAL1, NIPAL3, NIPAL4, NIPSNAP1, NIPSNAP3A, NISCH, NKAPL, NKX6-1, NLGN1, NLGN3, NME4, NME5, NMI, NMNAT2, NNAT, NNMT, NOG, NOVA2, NOXA1, NPAS1, NPC1, NPM2, NPNT, NPR1, NPR3, NPTX1, NPTX2, NPTXR, NPW, NQO1, NR0B1, NR1D1, NR4A2, NRBP2, NRCAM, NREP, NRG1, NRGN, NRIP3, NRP1, NRP2, NRROS, NRTN, NSG1, NSMAF, NT5DC1, NT5E, NTHL1, NTM, NTN1, NUCB1, NUDT10, NUDT11, NUDT4, NUDT7, NXN, NYAP1, NYNRIN, OAS3, OBSL1, OCLN, ODAD2, ODC1, OGDHL, OLFM1, OLFM2, OLFML1, OLFML2A, OLFML2B, OLFML3, ORC3, ORMDL3, OSR2, OTUB2, OTULINL, OXSR1, P2RX7, P2RY1, P2RY11, P3H2, P3H3, P4HA3, PABPC4L, PABPC5, PACC1, PAK1, PAK3, PALD1, PAM, PAMR1, PAPLN, PAPPA, PAPPA2, PAPSS1, PAQR4, PAQR7, PARD3B, PARD6B, PARD6G, PARM1, PARP1, PARP3, PATL1, PBXIP1, PCBP3, PCBP4, PCCB, PCDH10, PCDH7, PCDH9, PCDHB10, PCDHB13, PCDHB14, PCDHB16, PCDHB2, PCDHB3, PCDHB4, PCDHB5, PCDHB7, PCDHB8, PCDHGA11, PCDHGA2, PCDHGB5, PCDHGB6, PCDHGC3, PCK2, PCNA, PCOLCE, PCSK1, PCSK1N, PCYOX1L, PCYT2, PDE1A, PDE3A, PDE4A, PDE4D, PDE8B, PDE9A, PDF, PDGFD, PDGFRL, PDIA4, PDIA5, PDK1, PDK2, PDK3, PDK4, PDLIM1, PDLIM3, PDPN, PDZD4, PDZRN3, PEAR1, PEDS1, PEG10, PELI2, PELI3, PENK, PEX11A, PEX3, PF4V1, PFKFB3, PGAP4, PGBD5, PGF, PGM2L1, PHEX, PHF3, PHGDH, PHKA1, PHLDA3, PHLDB2, PHYHIP, PI3, PIANP, PIDD1, PIEZO2, PIGB, PIGO, PIGZ, PIK3CD, PIK3IP1, PIK3R3, PILRA, PIM1, PINK1, PIR, PITPNC1, PITPNM3, PITX3, PKDCC, PKIA, PKIB, PKN3, PLA2G12A, PLA2G4A, PLA2R1, PLAAT3, PLAAT4, PLCB3, PLCB4, PLCD1, PLCE1, PLCG1, PLCL1, PLEK2, PLEKHA6, PLEKHB1, PLEKHF1, PLEKHG2, PLEKHG5, PLEKHH2, PLOD3, PLPP1, PLPP2, PLPP5, PLPP7, PLPPR2, PLPPR3, PLS1, PLXNA3, PLXNB3, PLXNC1, PLXND1, PM20D2, PMAIP1, PMEPA1, PMF1-BGLAP, PNKD, PNMA1, PNMA2, PNMA6A, PNMA8A, PNMA8B, PNP, PNPLA3, PODXL2, POFUT3, POGLUT2, POLD2, POLD3, POLH, POLR2M, POLR3G, POMGNT2, POP1, PPAN-P2RY11, PPARGC1B, PPCS, PPFIA4, PPIC, PPIL6, PPIP5K1, PPL, PPM1H, PPM1J, PPP1R13B, PPP1R13L, PPP1R14B, PPP1R15A, PPP1R3G, PPP2R2C, PPP4R3A, PPP4R4, PPTC7, PRADC1, PRAG1, PRCD, PRCP, PRDX2, PRELP, PRICKLE2, PRKAA2, PRKAR1B, PRKCA, PRKCD, PRKCI, PRKD1, PRMT9, PROB1, PROS1, PRR5, PRR5L, PRRG4, PRRT3, PRSS12, PRSS23, PRSS3, PRSS35, PRTFDC1, PRUNE2, PRXL2A, PRXL2B, PSAP, PSAT1, PSD, PSMA6, PSME3, PSPH, PSTPIP2, PTBP2, PTCHD4, PTER, PTGDS, PTGER1, PTGER3, PTGFRN, PTGIS, PTGS1, PTH1R, PTK2B, PTK7, PTN, PTP4A1, PTP4A2, PTPDC1, PTPN3, PTPRF, PTPRN2, PTPRS, PTPRU, PURG, PXMP2, PXYLP1, PYCARD, PYGB, PYGL, PYROXD2, PYURF, QPCT, QPRT, R3HCC1, RAB11FIP1, RAB11FIP4, RAB15, RAB20, RAB27B, RAB31, RAB3A, RAB3D, RAB40B, RAB40C, RAB42, RAB43, RAB6B, RAB7B, RAB9B, RABAC1, RABGAP1L, RAC2, RAC3, RAD23A, RADX, RAET1G, RAI2, RALGAPA2, RAMP1, RAP1GAP, RARRES2, RASA4, RASA4B, RASD1, RASD2, RASGRF2, RASL10B, RASL11A, RASL12, RASSF4, RAVER2, RB1CC1, RBM12, RBM24, RBM33, RBM38, RBP4, RBPMS2, RCAN2, RCAN3, RCBTB2, RCN2, RCN3, RCOR2, RDH10, RECK, REEP2, REEP6, REL, RELT, REM1, REP15, RFLNB, RFTN2, RFX5, RFX8, RGCC, RGL3, RGMB, RGS10, RGS19, RHBDD1, RHBDL2, RHOBTB2, RHOBTB3, RHOF, RHPN2, RIMS3, RIMS4, RIN1, RIOX2, RIPOR2, RMDN3, RMI1, RNASE4, RNASEL, RNASET2, RND2, RNF112, RNF122, RNF128, RNF144A, RNF146, RNF150, RNF157, RNF175, RNF180, RNF19B, RNF207, RNH1, RNPEPL1, ROGDI, ROM1, ROR2, RPGR, RPLP0, RPP40, RPS10-NUDT3, RPS17, RRAD, RRAGD, RSAD2, RSPO1, RSPO3, RTBDN, RTKN, RTN2, RTN4RL1, RTN4RL2, RUMY4, RUNDC3A, RUNDC3B, RUNX2, RXFP1, RXRA, S100A4, S100A9, S1PR2, S1PR3, SAA1, SACK1D, SALL2, SAMD11, SAMD12, SAMD14, SAMD5, SANBR, SATB1, SAV1, SBSN, SBSPON, SCAMP5, SCARA3, SCARA5, SCD, SCD5, SCG2, SCG5, SCN1B, SCUBE3, SCX, SDC2, SDC3, SDK2, SEC14L2, SEC61A1, SECTM1, SEL1L3, SELENBP1, SELENOP, SEMA3B, SEMA3E, SEMA4B, SEMA4F, SEMA4G, SEMA6B, SEMA6C, SEPTIN3, SEPTIN5, SEPTIN6, SEPTIN8, SERP2, SERPINB2, SERPINB9, SERPINE1, SERPING1, SERPINI1, SESN1, SESN3, SETD1B, SEZ6L2, SFMBT2, SFRP2, SGCE, SGSM2, SGSM3, SH3BGRL, SH3BGRL2, SH3BGRL3, SH3BP1, SH3BP5, SH3GL2, SH3GL3, SH3GLB2, SHB, SHC2, SHC3, SHC4, SHF, SHISA3, SHMT1, SHMT2, SHPK, SHTN1, SIAE, SIGMAR1, SIM1, SIMC1, SIPA1L1, SIX2, SLC14A1, SLC16A2, SLC16A3, SLC16A6, SLC17A5, SLC17A7, SLC17A9, SLC18A3, SLC18B1, SLC19A2, SLC1A1, SLC1A5, SLC20A1, SLC22A15, SLC22A17, SLC22A3, SLC22A31, SLC22A4, SLC23A2, SLC25A12, SLC25A13, SLC25A23, SLC25A27, SLC25A28, SLC25A29, SLC25A33, SLC25A4, SLC25A42, SLC26A2, SLC27A1, SLC27A2, SLC27A6, SLC29A1, SLC29A2, SLC29A4, SLC2A10, SLC2A12, SLC2A13, SLC2A4RG, SLC30A6, SLC33A2, SLC35A5, SLC35D4, SLC35E2B, SLC35F2, SLC35F6, SLC35G1, SLC36A1, SLC38A4, SLC39A8, SLC3A2, SLC40A1, SLC41A2, SLC43A3, SLC44A3, SLC45A1, SLC45A3, SLC46A1, SLC46A3, SLC4A3, SLC5A6, SLC6A15, SLC6A17, SLC6A9, SLC7A1, SLC7A14, SLC7A2, SLC7A4, SLC7A5, SLC7A8, SLC8A2, SLC8B1, SLC9A5, SLCO4A1, SLIT2, SLIT3, SLITRK4, SLPI, SMAD6, SMAD9, SMARCA1, SMARCD3, SMCO4, SMIM1, SMIM10, SMIM10L2A, SMIM10L2B, SMIM11, SMIM29, SMIM3, SMIM43, SMO, SNAI1, SNAP25, SNAPC1, SNCA, SNCAIP, SNCG, SNPH, SNURF, SNX24, SNX4, SOBP, SOCS2, SOCS3, SORCS2, SORL1, SORT1, SOX8, SOX9, SP3, SPAG1, SPAG7, SPARC, SPATA18, SPATA2L, SPATC1L, SPECC1, SPEG, SPG21, SPIN4, SPINK13, SPINT1, SPOCD1, SPOCK1, SPOCK3, SPON1, SPRN, SPTBN2, SPTBN4, SPTLC3, SRC, SRD5A1, SREBF1, SRF, SRRM3, SRSF12, SSBP3, ST8SIA4, STAC2, STAG2, STAMBP, STARD10, STARD4, STARD5, STARD8, STAT4, STBD1, STC1, STEAP1B, STEAP2, STEAP4, STK24, STK26, STK38L, STMN1, STMN2, STMN3, STON1, STX1B, SUFU, SUGCT, SULT1A1, SUMF2, SUSD2, SUSD3, SUSD5, SVEP1, SWAP70, SYCE1L, SYN1, SYNE2, SYNE3, SYNGR1, SYNGR2, SYNGR3, SYNPO, SYNPO2, SYPL2, SYT1, SYT12, SYTL2, SYTL5, SZRD1, TAB2, TACSTD2, TAF6L, TAFA3, TAGLN, TAMALIN, TAP2, TAPBP, TARS1, TBC1D8, TBC1D8B, TBXA2R, TCAF1, TCEA1, TCEAL2, TCEAL5, TCEAL7, TCF21, TCF7L1, TCTA, TCTN2, TCTN3, TDG, TDRP, TEAD2, TENM1, TES, TFAP4, TFDP2, TFPI2, TGFB3, TGIF1, TGIF2, TGM2, THAP10, THBD, THBS2, THEM6, THNSL1, THRB, THY1, TICAM2, TIGD5, TIMELESS, TIMP3, TINAGL1, TIPE1, TLCD1, TLCD4, TLE2, TM9SF1, TMC6, TMC7, TMCC2, TMEFF1, TMEFF2, TMEM106C, TMEM119, TMEM121, TMEM130, TMEM131L, TMEM132B, TMEM140, TMEM14A, TMEM151A, TMEM158, TMEM176B, TMEM18, TMEM201, TMEM209, TMEM230, TMEM231, TMEM25, TMEM250, TMEM255A, TMEM267, TMEM268, TMEM35A, TMEM38A, TMEM43, TMEM45A, TMEM53, TMEM59L, TMEM63C, TMEM64, TMEM74B, TMEM86A, TMEM9, TMEM98, TMOD1, TMOD2, TMSB15A, TMT1A, TNFAIP2, TNFRSF10D, TNFRSF11B, TNFRSF21, TNFRSF6B, TNFSF10, TNFSF14, TNFSF9, TNK2, TNNT1, TNS1, TNS3, TNXB, TOMM6, TOP2A, TOP6BL, TP53I11, TP53INP1, TPBGL, TPGS2, TPM1, TPPP, TPST1, TPTEP2-CSNK1E, TPX2, TRAF1, TRAF5, TRAM1L1, TRAPPC6A, TRERF1, TRHDE, TRIAP1, TRIB2, TRIB3, TRIM22, TRIM25, TRIM36, TRIM46, TRIM58, TRIM59, TRIM6, TRIM61, TRIQK, TRNP1, TRO, TRPC4, TRPV2, TSC22D1, TSHZ2, TSPAN11, TSPAN13, TSPAN15, TSPAN2, TSPAN7, TSPAN8, TSPAN9, TSPYL2, TSSK6, TST, TTC7A, TTC9, TTLL7, TTYH2, TTYH3, TUB, TUBA1A, TUBA4A, TUBB2A, TUBB2B, TUBB3, TUBB4A, TXLNB, TXNDC16, TYMS, UBALD2, UBC, UBE2D4, UBE2T, UBE2V1, UBFD1, UBN1, UBN2, ULBP2, UNC13A, UNG, UPF3B, UQCC3, UQCC5, URGCP-MRPS24, USP35, USP36, USP48, VANGL2, VAPB, VASH1, VASP, VCAM1, VCAN, VEGFB, VEGFC, VGLL3, VIT, VKORC1, VMO1, VSIR, VSTM2L, VSTM4, VTN, VWA1, VWA5A, VWCE, WARS1, WDR86, WIPF2, WNK4, WNT11, WNT2, WNT2B, WWC1, XAF1, XBP1, XIAP, XPC, XPOT, XRCC4, YES1, YTHDF3, ZBTB3, ZBTB35, ZBTB37, ZBTB46, ZC3H12B, ZC3H15, ZC4H2, ZCCHC12, ZDHHC13, ZEB1, ZFAND2A, ZFP30, ZFP36, ZFPM1, ZFYVE28, ZHX2, ZMYM3, ZNF10, ZNF133, ZNF154, ZNF174, ZNF211, ZNF213, ZNF221, ZNF264, ZNF281, ZNF365, ZNF460, ZNF469, ZNF483, ZNF506, ZNF512, ZNF528, ZNF560, ZNF578, ZNF618, ZNF69, ZNF70, ZNF703, ZNF711, ZNF791, ZNF853, ZSCAN23, ZWILCH, ZXDB
